Paper: PMC9532793
Source: Rummagene, which extracts columns of genes from supplementary tables. Genes are given as human symbols even where the study used another organism, and not in the table's order.

Column: main.nxml--Sample
Caption: **Table 5**  Glucosinolate contents (nmol/g dry weight) of kimchi samples with different fermentation gradeK1MOK2K3K4K5K6K7K8K9K10K11K12K13K14K15K16K17K18K19K20
Genes (13): KRT1, KRT14, KRT15, KRT16, KRT17, KRT18, KRT19, KRT20, KRT3, KRT4, KRT5, KRT7, KRT9

Column: mmc1.docx-4-Sample1
Caption: Supplementary data 1
Genes (14): KRT1, KRT10, KRT14, KRT15, KRT16, KRT17, KRT18, KRT19, KRT20, KRT3, KRT4, KRT5, KRT7, KRT9
